Paper: PMC6963791 (part 3 of 3)
Gene lists read by software from the paper's tables and supplementary files (Rummagene). Names were converted to human gene symbols, whatever the organism studied; row order is not kept.

Column: mmc4.xlsx-STable_3A-Unnamed_17
Caption: 18 coordinately expressed gene programs associated with distinct biological pathways and/or processes (Figure 3A; **Tables S3**)  Table S3. WGCNA ICGC Modules, Related to Figure 3
Genes (738): TYMP EVI2B ALOX5AP IL1RN AMPD3 RASGRP3 GLRX RASGRP2 MKNK1 ARPC4 PPP1R18 CYP27A1 RASGRP4 STAC3 ALOX5 IL18 GBP5 RASSF4 PLA2G15 VIM GAS7 CLEC10A DRAM1 TNFSF13 CLEC5A IRF5 SCN1B DPYD SOWAHD C1orf162 LY86 EPSTI1 ACOT9 RENBP GPR65 IRAK3 CD300E RAB31 TREM1 ARHGAP9 PPP3CC ACP3 MPEG1 CD300LF HLA-DQB1 FERMT3 SERPINB9 PTAFR TUBB2A TREM2 CLEC7A ME2 TRPV2 DOK2 ST3GAL5 CD180 ABR CCL4 FTL CD28 GIMAP6 SELENOM CCL23 ARL11 GPNMB FPR2 ECM1 OSCAR CTSS YIPF1 GIT2 PIK3R5 CD74 EMP3 APOBEC3G IFFO1 MSR1 SGK1 BCL2A1 CRYBB1 LPAR6 SLA LAIR1 CTSH PSTPIP2 C3AR1 SLC66A3 CERKL SCIMP MCEMP1 NAAA GALC CCDC88A SCIN G0S2 DEF6 PRG4 MFNG GSC CCL4L2 CYTH1 PARVB GYPC ARRB2 ARHGAP30 RAB8B C1QA GNA15 HLA-A LACC1 APOBR CPA4 TIMD4 S100A12 CIDEB CMKLR1 PIK3CD LST1 ITGAX SCARF1 C1QB GAL3ST4 IL10 LILRA1 TMEM150B PTGER2 STAT4 HIVEP3 OTULINL CCDC69 PILRA ATG7 KCNAB2 CXCL10 PIK3AP1 ZEB2 TNFAIP8 CD36 ASAH1 LIPA SUSD1 RNF166 CLEC4E RIPK3 MR1 SLC49A3 FKBP15 CACNA2D4 FUCA1 SERPINB1 LPCAT2 GAS2L1 CTNS ANKRD22 ZNF385A TNFRSF1B FBP1 LILRA3 PTGER4 FGD3 CAPG SELPLG TMEM273 MAFB S100A8 DOK1 ADAP2 VASP GPBAR1 PDK3 CD300A GPRIN3 KCTD17 SAT1 CD163 ARSB IGSF6 FCGR2C ELL2 SFXN3 ATP6V0D1 CTSB TEP1 RCSD1 CCR1 S100A9 SNAP29 COTL1 PAPSS2 TCP11L1 NFAM1 CD14 MICAL1 BIN2 GLUL NCKAP1L PIK3R6 RABGAP1L SNX24 ADRB2 SAMHD1 TMEM106A CCL18 ADORA3 ACSL1 ARID5A CREG1 LY96 RBP4 SERPINA1 GALM ACP2 SMPDL3A LYVE1 HLA-DPB1 ARHGAP25 C16orf54 ARRB1 CCRL2 C1orf54 SPN FGL2 TLR7 EHBP1L1 GIMAP8 SKAP2 HAVCR2 ITGAL FOLR2 ENPP2 NLRP3 DOCK2 CYFIP1 IL7R HLX LILRB4 COLEC12 P2RX4 KYNU KCNMB1 INPP5D AP2A2 ITGB2 SIRPA TLR4 COMMD8 DBNL PRXL2C CYBB APBB1IP SIGLEC7 ADORA2A BATF3 IFNGR1 GPR183 KIAA0513 SPI1 GNG2 RASGEF1B AIF1 PTPRE LILRB5 TMEM70 LAP3 THBD FCGR2B SLC2A3 CYRIA FCGR3B CIMAP1B TNFRSF11A MAPKAPK3 SLC43A2 AOAH THEMIS2 GIMAP4 CD4 ITGAM CSTA FAM241A SLC11A1 DOCK11 JAK3 MSN CSF3R TGFB1 GPR84 ME1 ENG CD99 CYTIP HPSE FN1 RHOG CD302 SIGLEC14 GADD45B LILRA6 CD68 SEMA6B CLEC4A LILRA2 SQOR CRYL1 RNASE6 ENTPD1 TPST2 ITGA5 NAGA FGFBP1 PIP4K2A RILPL2 HPGDS PTPRO STAB1 SMAP2 HLA-DMA AP1B1 MAF PLAC8 SLC2A5 IL18BP CD209 GBGT1 JAML HCLS1 LRP1 S1PR4 SNX20 SASH3 CD58 PLIN3 HLA-C LSP1 DOK3 POU2F2 SAMSN1 TAGAP CORO1C PDE1B STARD8 BST1 PLBD2 TLR6 MYO1F ARHGDIB CD37 P2RX1 STOM FGR TMEM51 CD48 SRGN AKNA RAC2 KLF2 ANXA2 B2M TICAM2 GPSM3 MPP1 RNASE2 HLA-E CD93 MYO1G LCP2 GPR34 CD59 CYB5R4 LRRC25 HMOX1 GNAI2 FCER1G STAT5A WIPF1 GBP2 ABRACL PCOLCE2 TASL HLA-B GAA PLEKHO1 APOE PRDM1 LILRB2 ABI3 TTYH3 FFAR2 MGAT1 IL10RA HLA-DQA1 ANXA5 WDFY4 CD1D GPR137B DOCK8 SELL RETN OAS2 VAMP5 LMO2 CASP1 ITGA4 C19orf38 NRP1 GK PTPN22 CD52 TCN2 OSTF1 SH2B3 APOBEC3H FCN1 HCK TBC1D22A FYB1 CD274 KLHL18 GIMAP5 HNMT ADAMTSL4 PARVG ZMYND15 KMO TIPE2 SFMBT2 COLGALT1 ST8SIA4 MDFIC AP1S2 GRK3 EVI2A MRC1 NRROS ARHGAP18 AIM2 FMNL1 CTSD AKIP1 P2RY13 MEF2C LACTB CD83 PPM1M CSF1R MNDA SIGLEC11 GAB3 GRB2 LGMN NINJ1 CFD DYSF OSTM1 CPNE8 WAS LYZ C1QC FAM78A FPR3 RALB STX11 HLA-DQB2 CCL13 MS4A6A ASGR1 IRF8 IFNAR2 CLEC12A LGALS9 RHOA RTCB MOB3A PIK3CG LILRB3 ABCC3 NOD2 SLC36A1 TNFSF13B SIGLEC9 COMT VAV1 TMEM37 IKZF1 PLEK TOM1 APOC1 RFLNB RAB42 FCGRT TYROBP PSAP LAT2 A2M TMEM86A MFSD1 CCDC71L EPB41L3 PTGIR HLA-DPA1 DHRS7 MLKL LILRB1 F13A1 MVP C5AR1 ARPC2 C2 IDO1 SPHK1 ATP6AP2 HFE CSF2RB BASP1 WARS1 HLA-DMB CFP TPP1 NCF4 CCL3 FCGR1A RASSF2 ATP6V1B2 CORO1A GPR132 MTSS1 RUBCNL TLR1 CCL3L1 FUT4 SLC39A8 EMILIN2 DNAJC1 SLC16A6 CLIC2 KIFC3 HLA-DRA PFKFB3 ATP8B4 RASA3 FPR1 PREX1 CPVL CXCL16 CYTH4 MBD2 CD80 LYN RGS19 IFNGR2 ADA CSF2RA BTK GM2A SLC9A9 GIMAP1 SNX11 PKIB CTSL LRRC8C S100A10 CLN8 OGFRL1 PRAM1 HVCN1 ZC3H12D GIMAP2 SLAMF8 SIGLEC16 TANGO2 NAIP CR1 PLAUR LHFPL2 CD86 MFSD12 IFI30 FGD2 CD38 ADGRE2 LIMD2 BMP2K HK3 CYBC1 JAK2 CORO7 STK10 HS3ST1 TPCN2 IRAG2 TNFSF8 LGALS1 ADA2 GGTA1 LPXN PDE4B FUCA2 CCR5 ARHGEF6 SDCBP SLC25A45 GLIPR1 TGFBI EMB DAB2 MERTK APOBEC3A RGL1 SCO2 PDCD1LG2 CARD6 CD44 PAG1 PRKCB COQ2 PTPN7 GNS CHGA CTSC HAMP MAN1A1 SNX10 CEMIP2 DMXL2 SLC31A2 GMFG LYL1 PTPRC MARCO GAPT SLC7A7 FLVCR2 VSIG4 RNF135 PLTP MS4A4A IL17RA FCGR3A IL12RB1 TM6SF1 MYO7A NPL OLFML2B PLCB2 MARCKS ADCY7 DSE SLC37A2 P2RX7 SPPL2A CCL4L1 APOBEC3C GCH1 FAM20C CCL2 LILRA5 SLC38A7 IL1B OLR1 TMEM176A SPP1 EAF2 NCF2 MS4A7 MMP19 SIGLEC10 RTN4 GMIP RAB3IL1 ID2 HHEX CLEC2B SIRPB2 MRO CD33 MCUB SLCO2B1 MCTP1 RIN3 QSOX1 KIAA0930 CD53 TMC8 RAB32 NLRC4 CTSZ MITF CD300C SEMA4A CSK SGTB FCAR RNF149 FCGR2A SH3BGRL3 CD84 YWHAH GNGT2 CD300LB TLR2 SIGLEC1 ADGRE1 PPARG ARHGAP15 NECAP2 HLA-DRB1 PLXND1 DPEP2 TBXAS1 NCF1 OASL TLR8 TFEC S1PR1 CDKN1A ARPC5 CAPZB HCST RASSF5 SIRPB1 HLA-DRB5 DOCK10 AQP9 RGS18 MGAT4A ACVRL1 ATOSB DDX60L LCP1 TREML1 PLEKHO2 IL2RA LAPTM5 CALM3 MYO5A TMEM176B ARHGAP45 SP140

Column: mmc5.xlsx-STable_4A-Unnamed_1
Caption: verified using a consensus network obtained from the TCGA ovarian transcriptomic data (Figure S3; **Tables S4**)  Table S4. WGCNA Consensus ICGC and TCGA Modules, Related to Figures 3 and S3
Genes (524): PTPRG MME ATP10D UBL3 ADGRL4 HLX GALNT10 DPYSL3 SPON2 HAS2 ACTG2 RGS3 FBLN1 MAFF EGR2 PLN GJA1 CTRL NBL1 MAGEH1 SERPINH1 SMTN ZMAT3 CHN1 ID3 LBH MMP13 COL5A1 SEMA3C SVEP1 C1QTNF1 SDC2 ERG ARSJ FBXL7 PRSS23 FN1 LXN MMP1 PTPRB GPRASP1 ARL15 CCL11 MFAP2 CKAP4 MCAM CFH DIP2C CPA3 RHBDF1 MOXD1 TBC1D2B ZHX3 GNG11 MMP11 TCF4 BNIP3L IGFBP7 AQP1 ELN LOXL1 BASP1 SYNPO SRPX2 COL8A2 NDN MGP OSBPL8 COL3A1 ALDH1A3 CDH11 ZFHX4 FZD7 JAM3 SLIT3 GSTM5 BMPR2 EID1 SFI1 CALB2 MATN3 SERPING1 CD34 HTRA1 MXRA8 SH3PXD2A RGS14 ARMC9 RHOBTB3 SLC12A8 FSTL3 STARD13 MMP12 CHRNA1 DIO2 SORBS1 C7 ROR2 CNN3 KCNJ8 ACKR1 PMP22 PXDN TFPI SNED1 ENPEP GEM COL4A1 MALT1 GRP DACT1 C1S KCNE4 COL11A1 COL1A1 GREM1 RUNX2 PCOLCE PRKD1 HEG1 EMILIN1 ZEB1 CRYBG2 COL15A1 ABCA8 HSD17B6 GUCY1B1 APBB2 EHD2 PLA2G5 VCAN COMP COPZ2 FOXN3 CALCRL CCDC102B OSBPL10 LOX ANXA6 PPP3CB MBNL2 COLEC12 TGFB3 ACO1 RASL12 LOXL2 APOLD1 HSPB7 CLDN5 DCHS1 VWF MYBPH BAIAP3 PDGFD ANGPT1 PPP1R15A CLEC1A KLHL4 RCAN2 CCN5 CYP1B1 SGCD DCLK1 PDGFC MAP4K4 ZNF532 BGN RCN3 CTSK VEGFC EVC PVALB HBB WNT7A DZIP1 SCUBE2 CRISPLD2 CPZ SNTB2 TIMP2 KCNC4 COL6A3 APOD MXRA5 COX7A1 ANGPTL2 LUM PTK7 ADH1B MFAP4 WNT4 TGFBR2 LTB4R DLC1 LRRC15 FBLN2 GSDME ITGB1 PROCR GOLIM4 AEBP1 COL10A1 LSAMP ECM1 SLC2A10 IGFBP4 ADAM12 PTHLH PRRX1 CREB3L2 CRTAP DKK3 SMAD7 MMP2 MXRA7 TRPC1 WNT5A FHOD3 SLC24A3 SNAI2 EFNB2 SPARCL1 ATP10A CD36 PALLD SERPINE1 NUAK1 RHOBTB1 TPST1 ALDH1A1 CALD1 AK5 COL16A1 LONRF3 MYH10 RAMP2 FABP4 RARRES2 ADGRF5 PID1 SCG2 MYL9 FBLN5 MN1 PER1 RGS5 PPP3CA MRAS AOC3 SPOCK1 CACNA1F ITGA5 LMCD1 ASPN ITGB5 CREB3L1 WASHC4 NRL CORIN IL33 MMP19 DCN CDH5 MICAL2 TSPAN5 ITM2A AXL SFRP4 VCL RBL2 SFRP1 EPYC STX2 F2R POGLUT2 SRPX PLAU EMCN FEZ1 TPM2 MTMR9 PPP1R3C PDGFRB PTPRD SERPINF1 JAM2 DNAH17 HOPX TCF21 ADRA2A PDGFRA PLOD1 THY1 CAV1 CAVIN1 CNTN1 INPP5F FGFR4 FRMPD1 OGN P3H1 ANOS1 ANGPT2 PDLIM2 VIM TNC SLIT2 SPHK1 TDO2 PRKG1 NNMT EHD3 COL1A2 LRRC17 PLA2G2A CCN4 ST8SIA1 CILP LRP1 TGFB1I1 BMP1 RNF144A CD248 FGF1 SOX4 MMRN1 RAB31 TRAM2 ENC1 PAPSS2 COL6A1 ATXN1 ARHGAP24 FHL3 MPDZ GAS7 CMKLR2 NT5E MRC2 ENOX1 PLVAP HAPLN1 FILIP1L LMOD1 NID2 FZD1 COL4A2 GUCY1A1 GFPT2 ACVR1 XYLT1 MSC RNF207 LAMA2 ZFPM2 LTBP2 CCNO CEP170 GALNT1 GLI3 ADIPOQ TESMIN QKI FAP TNS1 CIDEC HEPH ABCA6 POSTN ADAMTS2 PLPP1 ANTXR1 THBS1 OLFML3 FTO BMP4 TAGLN SEMA5A INHBA ALDH1B1 SYNE1 DNAJB4 CHPF PDLIM3 TXNDC5 CCDC88A PCSK5 TNFSF4 MYO1D RAB23 EFEMP1 TTC3 FBN1 CEMIP DPYSL2 HEYL LIMA1 PBX3 CCPG1 ITGBL1 GATM FZD2 ACTR1A CCL21 DPT RIN2 VGLL3 BICD2 MMP14 TPM1 KDR PTGIS BCHE CTSO COL5A2 RAP2A MLLT11 PARVA FLRT2 ETV1 PDGFA C1QTNF3 TWIST1 PLXDC1 ACTA2 EDNRA VSNL1 ISLR PDGFRL PDPN LAMB1 CHSY1 LHFPL6 DKK2 TUBA1A NAP1L3 DOCK4 LDB2 SCD SPARC FSTL1 SFXN3 ADGRA2 PLPPR4 LAMA4 PCDH17 LRP12 KIF26B IGFBP5 PCDH12 ADARB1 FGF7 RCAN1 PPP1R12B ECM2 RGS16 OMD LZTS1 MPIG6B MFAP5 TIE1 PKD2 PSD3 PLOD2 DDR2 PROS1 P4HA1 GAS1 CPE PTGER3 GPR4 COL14A1 SDC1 LPL GLT8D2 OLFML1 GPD1 CALU CNN1 CAVIN3 FMO1 COL6A2 TNFAIP6 VCAM1 BMERB1 THBS2 TMEM158 TMEM47 GRK5 SYDE1 SWAP70 EFEMP2 MYH11 PLS3 FSCN1 CXCL12 COL18A1 TCF12 SEC24D RAMP3 NID1 TIMP3 PAM DPY19L1 SEC23A SELP SULF1 MYO1B CXCL14 FKBP14 PDZRN3 ENPP1 COL5A3 SERINC3 P3H3 KLF4 GHR RECK MYLK KIFAP3 PODNL1 RGS4 IGF1 OLFML2B

Column: mmc5.xlsx-STable_4A-Unnamed_2
Caption: verified using a consensus network obtained from the TCGA ovarian transcriptomic data (Figure S3; **Tables S4**)  Table S4. WGCNA Consensus ICGC and TCGA Modules, Related to Figures 3 and S3
Genes (214): TIMM9 EEF1A1 POLR1D RPL15 RPL13A ATP5F1D DALRD3 RPL37 MRPS33 RPL12 RTRAF BCKDHA EIF3M MKKS LCMT1 THOC7 GMPR2 RPL10A HSBP1 CDK4 CCT4 COX7A2L ABHD14A EEF1G SSR2 LETMD1 TTC1 CCNB1IP1 ZDHHC4 MED7 TPT1 EIF3D NDUFA10 ESD TPRKB RPS17 RPS21 PEX11B RPS7 RPL4 TOMM20 DGUOK RPL36AL NOSIP SEC11A RPL18A RACK1 DIABLO NAP1L1 UQCRB UFC1 RPL5 SPCS1 RPS15 NPM3 ERCC1 TAF9 TXN2 RPL24 BTF3 RPS29 COX6C MYG1 UXT RPS27 ACTR10 HDAC3 ATP5MC2 HIGD2A RPL36 GCSH RPS20 NDUFS4 METTL5 RPLP1 EXOSC5 HDDC2 UBA52 RPS4X RPL14 VPS28 RPL34 LTA4H FAU COX7C RPL6 RPL23 ZNHIT3 RPLP2 ZNF207 APEH NACA MRPS14 RPL7A LRPPRC PHB2 RUVBL2 ATIC CDK7 PABPC1 RPL11 TOMM7 RPL36A NPM1 HNRNPA1 MPST RPLP0 TXNL1 DPH5 RPL19 PRDX6 CDKN2B LYRM4 NLE1 PEMT RPS3 UQCRC2 HINT1 RPS10 SNRPD2 CGRRF1 RPL31 RPL13 TRAPPC6A HADHA SLC27A5 THG1L GEMIN6 OXSM EIF3G PFDN5 RPL8 PRMT1 TRAP1 RPS16 CCNG1 EIF3H CCDC51 AHCY ZNF32 FBL CRIPT SLC25A3 RPL9 ACY1 RPS13 LIAS RPS24 RPL18 RPS5 RPS8 CAMLG MRPL23 RPL10 EEF1D IGBP1 EEF2 STK16 RNASEH2B NME7 RPS9 IMPDH2 RPS28 COXFA4 FIS1 GTF3A EIF3F RPS23 RPL35A TUFM ASB13 RPS15A TBCA PGLS RPS6 SS18L2 RPL29 ATP5PO RPS3A POLR1E HEMK1 RPL27 ADISSP COX4I1 RPS27A RPS19 FHIT RPL39 RPL35 RPL22 DAP3 RPS11 RPL28 RPL21 PPA2 MGST3 RPL30 RPL3 RPS2 THYN1 ERGIC3 ATP5F1A B9D1 EIF3E NOP53 STAT2 CCNH EMG1 APOM MAP2K5 EIF1B EXOSC7 RPS14 RPS25

Column: mmc5.xlsx-STable_4A-Unnamed_3
Caption: verified using a consensus network obtained from the TCGA ovarian transcriptomic data (Figure S3; **Tables S4**)  Table S4. WGCNA Consensus ICGC and TCGA Modules, Related to Figures 3 and S3
Genes (63): IL2RG LTB CXCL11 CD96 KLRB1 CXCL10 GZMH CD247 KLRD1 CCL5 PLA2G2D IL32 IFNG P2RY10 PTPRCAP CD7 GNLY FASLG CXCL13 NKG7 CST7 SIT1 CD3D ITK AIM2 CCL19 CXCR3 POU2AF1 RHOH LCK CD2 LY9 CD69 ICOS CXCR6 CD3E UBD CCR2 ADAMDEC1 SIRPG PIM2 CD27 CCR7 LAG3 CD79A CXCL9 GZMB CTSW TNFRSF9 SH2D1A GZMA SLAMF7 IL21R IL2RB TNFRSF17 ZAP70 GPR171 GZMK KLRK1 PRF1 TRAF3IP3 STAT4 CD3G

Column: mmc5.xlsx-STable_4A-Unnamed_4
Caption: verified using a consensus network obtained from the TCGA ovarian transcriptomic data (Figure S3; **Tables S4**)  Table S4. WGCNA Consensus ICGC and TCGA Modules, Related to Figures 3 and S3
Genes (46): BSCL2 CCS CDK2AP2 B3GAT3 PPP1CA CHCHD2 POLR2G OTUB1 MAP3K11 NDUFAB1 GSTP1 WDR74 TIMM8B TMEM134 CORO1B ZNRD2 COX8A SAC3D1 FIBP VEGFB CFL1 POLA2 NDUFV1 BRMS1 ZFPL1 RAB1B NDUFS8 MUS81 RPS6KB2 AIP DRAP1 TIMM10 STX5 MRPL11 FKBP2 MRPL48 FAM89B CLPB C11orf24 ZNHIT2 MRPL16 YIF1A BANF1 BAD PPP1R14B NDUFS3

Column: mmc5.xlsx-STable_4A-Unnamed_5
Caption: verified using a consensus network obtained from the TCGA ovarian transcriptomic data (Figure S3; **Tables S4**)  Table S4. WGCNA Consensus ICGC and TCGA Modules, Related to Figures 3 and S3
Genes (50): HERC6 UBE2L6 IFITM3 STAT1 OAS3 IFITM1 OAS1 IFI6 IFIT5 IRF9 RSAD2 ISG20 APOL3 TRIM22 SAMD9 IFI44 PLAAT4 LAMP3 OAS2 RIGI OASL IFI16 IFIT3 TDRD7 IFIT2 PSMB9 HERC5 NMI SP110 IFIT1 DHX58 IFI44L MX1 ISG15 TRIM21 RTP4 MX2 IFI27 IFI35 IRF7 IFIH1 XAF1 TAP2 SP100 TAP1 TRIM14 ZBP1 PARP12 USP18 PSMB8

Column: mmc5.xlsx-STable_4A-Unnamed_6
Caption: verified using a consensus network obtained from the TCGA ovarian transcriptomic data (Figure S3; **Tables S4**)  Table S4. WGCNA Consensus ICGC and TCGA Modules, Related to Figures 3 and S3
Genes (69): CENPA FBXO5 BUB1B CCNB1 KIF23 ZWINT ERCC6L MKI67 NCAPG2 TPX2 NCAPG CDC6 KIF15 KIF20A POLQ HMMR RACGAP1 CENPI SPC25 PIMREG ASPM KIFC1 PLK4 RAD51 CEP55 OIP5 CDC25C NUSAP1 GPSM2 STIL TOP2A MAD2L1 MCM10 TIMELESS NEIL3 FOXM1 NCAPH ARHGAP11A E2F8 CIT KIF4A SMC4 CENPF GTSE1 BUB1 EXO1 KIF18A ECT2 CDCA8 MELK FIRRM DEPDC1 KIF11 CENPE LMNB1 NEK2 CCNB2 KIF14 CCNA2 AURKA RRM2 TTK KIF2C SMC2 CDC20 NDC80 SPAG5 AURKB ESPL1

Column: mmc3.xlsx-STable2A-Supplemental_Table_S2A_List_of_significantly_upregulated_genes_in_human_and_across_all_murine_model_tumors_related_to_Figure_2
Caption: between human and mouse peritoneal tumors are shown in Figure 2B (full list in **Table S2**)  Table S2. HGS Models Transcriptomes versus Human Omental Metastasis, Related to Figure 2
Genes (154): HMMR HELLS CKS1B OSBPL10 KCTD1 CXCL17 AMMECR1 KIF18B FHIP1A MMP13 CENPA CCNA2 FHDC1 ECT2 CCNB1 SKA3 MOXD1 FOXA2 UNC5B SPATS2 NUP93 SCNN1A SPTBN2 ACTR3B CHAF1A GTSE1 SLC12A8 PLK1 ALDH18A1 ANLN DLGAP5 RASEF IRX3 VANGL2 RHBDL2 RAI14 LIMK2 ITGB8 TROAP VDR TFR2 HECW1 MEX3A BUB1 ZWILCH TMEM132A KIF20B EXT1 MTBP RUNX2 SLC30A2 RACGAP1 NIBAN2 SLC7A11 AJUBA BAIAP2L1 DSCC1 PKM SIX4 RCOR2 SLC25A13 PCDH7 LRRC8E GMDS GPR173 TUFT1 CDCA3 PRR11 FOLR1 FARP1 WNT10A FAT2 SRD5A1 E2F1 CDH1 PLEKHH1 PRR15L MTHFD2 CDC25C BORA TERT CHAF1B CHMP4C VEPH1 SLC7A1 GPR39 EDN2 MYO10 CRABP2 SPP1 VAX2 DBF4 ORC1 ESRP2 LINGO1 IGF2BP2 TTK CDH2 SGO1 SLC34A2 JSRP1 AMOT TNFRSF9 SLC12A1 ETV4 SHCBP1 CENPE STIL H1-0 TMEM52B TRIM59 CENPI EFNA4 ATP6V0D2 MICALL2 GINS2 TPI1 FBN2 SLC16A3 MYBL2 CEP55 TNNT2 SHROOM3 ZBTB7C BIRC5 KRT14 MROH1 CXADR SLC2A1 TPX2 AGMAT ENC1 CCNB2 KLHDC8A ARHGEF19 CDKN2A CCDC120 SHROOM2 LAMC2 DIAPH3 KIF20A RRM2 MBOAT2 CDCA5 MTHFD1L GPR84 DRAXIN TACC3 MEGF10 COL11A1 TUBB3 TRIP13 SDC1 GTF2IRD1
